Paper: PMC12816472
Gene lists read by software from the paper's tables and supplementary files (Rummagene). Names were converted to human gene symbols, whatever the organism studied; row order is not kept.

Column: 13619_2025_261_MOESM2_ESM.docx-0-Gene
Genes (19): EGFR, ELF5, ENDOU, EPCAM, FOXA2, GAPDH, GATA3, GCM1, HLA-G, KRT7, NANOG, PAX6, PECAM1, POU5F1, SOX1, SOX17, SOX2, TFAP2C, TP63
